Paper: PMC5027243
Source: Rummagene, which extracts columns of genes from supplementary tables. Genes are given as human symbols even where the study used another organism, and not in the table's order.

Column: ncomms12605-s6.xlsx-Inversions-Unnamed_10
Caption: Supplementary Data 5
Genes (30): ATXN1, BLOC1S6, CCDC146, CCNY, CEP290, COL4A6, DISP1, DMTF1, EXOC2, FBXO34, GMDS, GPR158, HS6ST2, KCNIP4, LINGO2, MACROD2, MALRD1, MAPK10, METTL14, MYCBP2, MYH10, PPRC1, SLC25A38, SORBS1, TAF3, TMEM150C, TP53, WDFY2, ZNF273, ZNF385D

Column: ncomms12605-s6.xlsx-Inversions-Unnamed_13
Caption: Supplementary Data 5
Genes (7): ARHGAP10, CC2D2B, DISP1, ELAPOR2, PKHD1, TNFRSF13B, VEPH1

Column: ncomms12605-s3.xlsx-Indels-Unnamed_6
Caption: Supplementary Data 2
Genes (1795): AAAS, ABCA10, ABCA12, ABCA9, ABCB8, ABCG1, ABHD12, ABL2, ABLIM3, ABRAXAS1, ABTB2, ABTB3, ACACB, ACBD6, ACOX1, ACOXL, ACP5, ACSL5, ADAM12, ADAM17, ADAM19, ADAM22, ADAM28, ADAM33, ADAM7, ADAMTS17, ADAMTS18, ADAMTS2, ADAMTS6, ADAMTSL1, ADAMTSL4, ADARB1, ADARB2, ADCY3, ADD1, ADD2, ADD3, ADGB, ADGRB1, ADGRF5, ADGRL2, ADGRL3, ADIPOR1, ADSS2, AFAP1, AFF1, AFF2, AFF3, AFF4, AGAP1, AGBL1, AGBL4, AGK, AGMO, AGPS, AGR2, AGTPBP1, AGXT, AHSP, AIDA, AKAP19, AKAP6, AKR1B10, AKR1D1, ALDH1A1, ALMS1, ALPK2, ALPL, AMACR, AMER3, AMOTL1, AMPH, ANK2, ANK3, ANKFN1, ANKH, ANKMY2, ANKRD12, ANKRD13B, ANKRD20A1, ANKRD27, ANKRD28, ANKRD30A, ANKRD36C, ANKRD44, ANKRD6, ANKS1B, ANO2, ANO4, ANTXR1, ANXA10, ANXA2R, ANXA7, AOX1, AP2A2, AP3B1, AP4S1, APBA2, APBB1IP, APBB2, APC, API5, APIP, APOBEC1, APOL2, AQP1, AREG, ARF1, ARF3, ARF4, ARHGAP12, ARHGAP15, ARHGAP17, ARHGAP21, ARHGAP23, ARHGAP26, ARHGAP28, ARHGAP32, ARHGAP5, ARHGAP6, ARHGAP8, ARHGEF12, ARHGEF18, ARHGEF3, ARHGEF4, ARHGEF7, ARHGEF9, ARID1B, ARID4A, ARID4B, ARID5B, ARIH2, ARMC12, ARMH3, ARRB2, ARRDC1, ASB4, ASB9, ASH1L, ASIC1, ASIC2, ASIC4, ASIC5, ASPH, ASTN1, ASTN2, ATAD3A, ATF6, ATG10, ATP13A4, ATP2B2, ATP5MC2, ATP6V1D, ATP8A1, ATP8A2, ATP8B1, ATP8B4, ATP9A, ATP9B, ATRNL1, ATRX, ATXN10, ATXN7L1, AUH, AUTS2, AVL9, AXDND1, B3GNT6, B4GALT5, BABAM2, BACH1, BAIAP2, BANK1, BANP, BAZ2B, BBS9, BCO2, BEST3, BICC1, BIK, BMPER, BMPR1A, BMPR1B, BNC2, BNIP2, BNIP3, BORCS5, BPI, BPIFB3, BPNT1, BPNT2, BRDT, BRINP2, BRINP3, BRMS1L, BRPF1, BSPH1, BTBD16, BTD, BTNL8, BTRC, BUB1B, C10orf53, C1QTNF3, C1orf115, C1orf167, C1orf21, C21orf91, C2CD4B, C4orf51, C4orf54, C8A, C9orf43, CA10, CAB39, CABLES1, CACNA1A, CACNA1C, CACNA1E, CACNA2D3, CACNB2, CACNG3, CADM2, CADPS2, CALCOCO2, CAMK1D, CAMK2D, CAMKMT, CAMSAP2, CAMTA1, CAP2, CAPN15, CAPS2, CAPZA2, CARM1, CASK, CASP8, CAST, CBFB, CBL, CBLB, CC2D2B, CCDC141, CCDC150, CCDC171, CCDC172, CCDC178, CCDC57, CCDC6, CCDC60, CCDC7, CCDC85A, CCDC88A, CCDC91, CCL18, CCNB1, CCNB1IP1, CCNYL1, CCSER1, CD109, CD160, CD247, CD44, CD53, CD55, CD96, CDADC1, CDC20B, CDC40, CDC73, CDCP2, CDH12, CDH13, CDH18, CDH2, CDH22, CDH23, CDH4, CDH8, CDH9, CDHR2, CDIN1, CDK14, CDK15, CDK19, CDK5RAP2, CDK6, CDKAL1, CEACAM6, CECR2, CELF2, CELF4, CENPP, CEP112, CEP126, CEP128, CEP162, CEP295, CEP57, CEP97, CERKL, CERS6, CES5A, CFAP210, CFAP299, CFAP46, CFAP47, CFAP61, CFAP77, CFHR2, CGB5, CGNL1, CHD7, CHD9, CHL1, CHM, CHMP4C, CHN2, CHODL, CHRNA10, CHRNA3, CHST12, CHST9, CISD2, CKAP2L, CKAP4, CLASP1, CLASRP, CLCN5, CLDN11, CLEC5A, CLGN, CLIP4, CLMP, CLSTN1, CLSTN2, CLTC, CMTM4, CMTM7, CMTM8, CNGB1, CNGB3, CNKSR2, CNTLN, CNTN3, CNTN4, CNTN6, CNTNAP2, CNTNAP4, COBL, COG2, COL14A1, COL19A1, COL1A2, COL22A1, COL25A1, COL26A1, COL4A5, COL4A6, COL5A1, COL5A3, COLEC12, COMMD10, COX10, COX7B2, COX8A, CPAMD8, CPD, CPM, CPNE4, CPQ, CPXCR1, CPXM2, CRACD, CREB1, CREB3L2, CREB5, CREM, CRH, CRIM1, CRISPLD1, CRLS1, CRPPA, CSGALNACT1, CSMD2, CSMD3, CSNK2A2, CSNK2A3, CSPP1, CSRNP3, CTBP2, CTIF, CTNNA1, CTNNA2, CTNNA3, CTNNAL1, CTNND1, CTSG, CTTNBP2, CUL4A, CUL5, CX3CR1, CXorf58, CYP11B1, CYP24A1, CYP27B1, CYP2C19, CYP4F12, CYP4F3, CYP4V2, CYP7B1, CYRIB, DAAM1, DAB1, DAB2, DACH2, DBF4B, DCAF17, DCC, DCDC2, DCDC2C, DCHS1, DDHD1, DDI2, DDX18, DDX50, DECR1, DENND11, DENND1B, DENND4C, DENND5B, DEPDC7, DESI2, DEXI, DGAT2L6, DGKB, DGKH, DGKI, DIAPH2, DIMT1, DIP2B, DIPK1C, DISC1, DISP1, DKK4, DLG2, DLL1, DMD, DMXL1, DNAH11, DNAH14, DNAH17, DNAH3, DNAH7, DNAH8, DNAI1, DNAJA4, DNAJC1, DNAJC5, DNER, DNM1, DNM3, DNMT3B, DOCK10, DOCK11, DOCK3, DOCK4, DOCK5, DOCK9, DOK6, DOP1A, DPF3, DPP10, DPP6, DPPA2, DPYSL5, DSC2, DSCAM, DSG4, DTNB, DUSP19, DUSP22, DYM, DYNC1I1, DYRK1A, DZANK1, DZIP1L, E2F3, EBF1, EBF2, EBF3, ECT2, EDA, EDEM3, EDIL3, EEF1AKMT2, EFCAB13, EFCAB6, EFCAB8, EFNA3, EFR3B, EGFLAM, EGFR, EHMT1, EHMT2, EIF2AK1, EIF2B5, EIF3J, EIF4G3, ELAVL2, ELAVL4, ELF2, ELK3, ELMO1, ELOC, ELP4, EML1, EML6, ENOX1, ENOX2, ENTPD3, ENTREP2, EPB41L4B, EPC2, EPHA3, EPHA6, EPHA7, EPHA8, EPHB6, EPHX2, EPRS1, EPS15, ERBB4, ERC1, ERC2, ERCC6, ERI3, ERICH1, ERMP1, ESR1, ESRRB, ESRRG, ETS2, ETV1, ETV7, EVA1A, EVC2, EXOC2, EXOC4, EXOC6, EXOC6B, EXT1, EYA1, EYA2, EYS, EZH2, FAAH2, FAF1, FAM110B, FAM114A2, FAM135B, FAM151B, FAM161A, FAM163B, FAM178B, FAM184A, FAM186B, FAM204A, FAM20B, FAM227A, FAM228A, FAM241A, FAM32A, FAM9B, FAP, FARP1, FARS2, FASTKD2, FBN1, FBN3, FBXL13, FBXL17, FBXL20, FBXL4, FBXO32, FBXO36, FBXO41, FBXO42, FBXW10, FBXW11, FBXW4, FCHO2, FCRL5, FER, FERMT2, FGD3, FGD4, FGF1, FGF12, FGF13, FGF14, FGF6, FGL2, FHIT, FHOD3, FIP1L1, FLACC1, FLRT2, FMNL2, FMO3, FNBP1L, FNDC1, FNDC3B, FNIP1, FOCAD, FOXO3, FOXP1, FREM1, FREM2, FRG1, FRMD4A, FRMD5, FRMD8, FRMPD4, FRYL, FSD1, FSIP1, FSIP2, FUBP3, FUT9, FXR1, FYN, GABRA2, GABRA3, GABRB1, GABRB3, GADL1, GALNT13, GALNT17, GALNT18, GALNT2, GALNT7, GALNT8, GAS2L3, GATAD2B, GATB, GBP6, GCKR, GDA, GGCX, GHR, GIT2, GK5, GLI2, GLI3, GLIPR1L2, GLIS3, GLRA1, GLRA2, GLS, GLYATL1, GMEB1, GMPS, GNA12, GNAI2, GNAO1, GNAQ, GNG7, GNS, GOLGA8B, GOLM1, GOT1, GPATCH1, GPBP1, GPC3, GPC5, GPC6, GPHN, GPM6A, GPM6B, GPR158, GPRC5B, GPRIN1, GPRIN2, GRAP2, GRB10, GRB14, GREB1, GRIA3, GRID1, GRID2, GRIN2B, GRIN3A, GRK3, GRK5, GRM3, GRM5, GRM8, GSAP, GSG1L, GSN, GSTA1, GTF2A1, GTPBP10, GTPBP3, GUCY1A2, GUCY2F, GULP1, H1-10, H2BC5, HABP4, HACL1, HADH, HAS2, HASPIN, HCN1, HCRTR1, HDAC9, HECTD4, HECW1, HECW2, HERC1, HERC6, HERPUD2, HGF, HHIPL1, HHLA2, HIBADH, HIBCH, HIVEP3, HK3, HLA-DMA, HMCN1, HMGXB3, HMMR, HNMT, HNRNPD, HNRNPH1, HNRNPU, HORMAD2, HPCA, HPSE2, HS3ST3B1, HS3ST4, HS6ST3, HSD17B12, HSD17B2, HSF2BP, HSPA4, HSPB8, HSPG2, HTN3, HTR2C, HTR3D, HTT, HYAL4, HYDIN, IDH1, IFIH1, IFIT1B, IFNA8, IFNAR1, IFNLR1, IFRD1, IFT57, IGF1R, IGF2BP1, IGSF11, IGSF21, IGSF23, IGSF3, IL10, IL12RB2, IL17RD, IL1RAPL1, IL1RAPL2, IL22, IL23R, IL5RA, IMMP2L, IMPG1, INCENP, INO80D, INPP5B, INSC, INTS3, INTU, IPCEF1, IQCB1, IQCF6, IQSEC1, ISG20, ITCH, ITFG1, ITGAV, ITGB6, ITGBL1, ITK, ITPR2, JAK1, JAKMIP1, JCAD, JUP, KAZN, KBTBD4, KCNH1, KCNH5, KCNH7, KCNIP1, KCNJ3, KCNK1, KCNK12, KCNMB2, KCNMB4, KCNN1, KCNQ1, KCNQ3, KCNQ4, KCNQ5, KCNT2, KCTD1, KCTD16, KDM3B, KDM4C, KERA, KHDRBS1, KHDRBS3, KIAA0232, KIAA0319, KIAA0825, KIAA1217, KIAA1549L, KIAA1614, KIF1A, KIF21A, KIF4B, KIF5A, KIF6, KIFAP3, KIR3DL1, KLF13, KLF3, KLF8, KLHDC1, KLHL1, KLHL13, KLHL14, KLHL17, KLHL20, KLHL29, KLK6, KMT2A, KNCN, KNG1, KPNA1, KPNA5, KRT15, KRT2, KRT7, KRT77, KRTAP19-3, KRTAP5-10, LAMA1, LAMC3, LAMP3, LCOR, LCORL, LDAH, LDB2, LDHA, LDLRAD4, LGI2, LGR5, LHFPL3, LHX4, LILRB4, LIN28B, LINGO2, LITAF, LMAN2L, LMBR1, LMBRD1, LMNB1, LMO4, LMO7, LMTK1, LMX1A, LNP1, LNPK, LOXHD1, LPIN1, LPO, LRAT, LRBA, LRCH1, LRFN5, LRMDA, LRP1B, LRP2, LRP5, LRP6, LRPPRC, LRRC37A2, LRRC4B, LRRC4C, LRRC7, LRRC8B, LRRC8D, LRRFIP2, LRRTM4, LSAMP, LUZP2, LYPD6B, LYPLA1, LYSMD1, LYZL4, MACC1, MACROD2, MAEA, MAGEC3, MAGI1, MAGI2, MAGI3, MAGOH, MALRD1, MAML2, MAN1C1, MAN2A1, MANBA, MAP1B, MAP3K14, MAP4, MAP4K4, MAP7D2, MAPK4, MAPKAP1, MARCHF1, MARCHF10, MARCHF11, MARCHF3, MARK1, MARK2, MAST2, MB21D2, MBD2, MBD3, MBD5, MBIP, MCF2L2, MCPH1, MCTP1, MCU, MDFIC, MDGA2, MDN1, ME1, ME2, ME3, MEGF11, MEIS2, MEOX2, METTL14, METTL24, METTL25, METTL8, METTL9, MGAT4C, MGRN1, MIDEAS, MIGA1, MIMS1, MKLN1, MLIP, MMACHC, MME, MMRN2, MPPED2, MPV17, MRE11, MRI1, MROH8, MRPL13, MRPL3, MRPS21, MRPS22, MRPS23, MSR1, MSRB3, MT1X, MTARC2, MTFMT, MTHFD1L, MTHFD2L, MTIF2, MTM1, MTMR2, MTRF1, MUC17, MUC19, MUC7, MYB, MYH15, MYH4, MYO10, MYO18B, MYO1D, MYO3A, MYO3B, MYO5B, MYOF, MYRIP, NAALADL2, NALCN, NALF1, NAPB, NARF, NAV1, NAV3, NBEA, NBN, NCALD, NCAM2, NCEH1, NCKAP5, NCOA1, NCOA2, NCOA3, NCOR1, NCOR2, NDC1, NDUFA12, NDUFAF6, NDUFS1, NECTIN3, NEDD4L, NEDD9, NET1, NETO1, NEU3, NFASC, NFATC2, NFIA, NGLY1, NHERF1, NHLH1, NHSL3, NIPA1, NKAIN2, NKAIN3, NKX6-1, NLGN1, NLK, NLRP9, NMD3, NME5, NOL4, NOL4L, NOS1, NOS1AP, NPAS2, NPAS3, NPBWR1, NPHP3, NPSR1, NQO2, NR2E3, NR5A2, NRCAM, NRG1, NRG3, NRG4, NRIP1, NRXN1, NRXN2, NRXN3, NSUN3, NTRK2, NTSR1, NUDT19, NUFIP2, NUMB, NUP210L, NUP42, NUP98, NXPH1, NXPH3, NYAP2, ODAD4, ODR4, OGA, OLA1, OPCML, OPTC, OR10H2, OR12D3, OR1L6, OR2AG2, OR2M5, OR2T10, OR56A1, OR5AK2, OR9Q1, ORC5, OSBP2, OSBPL10, OSBPL1A, OSBPL3, OSBPL9, OSGIN2, OTOG, OXR1, P2RX7, P4HA2, P4HA3, PADI4, PAGE3, PAK1, PAK3, PAK5, PALMD, PARD3, PARD3B, PARP1, PARP12, PARP14, PATJ, PATL1, PAWR, PAX5, PBX3, PBXIP1, PCBP3, PCDH11X, PCDH15, PCDH9, PCDHA9, PCDHB16, PCGF3, PCGF5, PCGF6, PCMT1, PCNX2, PCP4L1, PCSK2, PDCD1, PDCD1LG2, PDE11A, PDE1A, PDE1B, PDE1C, PDE2A, PDE3B, PDE4B, PDE4D, PDE4DIP, PDE5A, PDE7A, PDE7B, PDE8B, PDE9A, PDGFB, PDIA4, PDSS2, PDYN, PDZRN3, PDZRN4, PEBP4, PENK, PEX5L, PGAP2, PGAP6, PGBD5, PHACTR1, PHC3, PHOX2B, PIAS1, PIAS3, PID1, PIGN, PIK3R1, PIP5K1B, PIP5K1C, PITPNA, PITPNC1, PITPNM2, PIWIL2, PKHD1, PKIA, PKNOX2, PKP2, PKP4, PLA2G6, PLAC8, PLCB1, PLCB4, PLCXD2, PLD5, PLEKHG1, PLEKHH2, PLK1, PLK3, PLPPR5, PLS1, PNPLA8, POF1B, POLB, POLD3, POM121, PON1, PPARGC1A, PPARGC1B, PPFIA1, PPFIA2, PPHLN1, PPM1B, PPM1D, PPM1E, PPP1R12B, PPP2R2B, PPP2R3A, PPP2R3C, PPP3CA, PPP3CC, PRAMEF2, PRCC, PRDM10, PREPL, PREX2, PRICKLE1, PRKAG2, PRKAG3, PRKAR1B, PRKCB, PRKCE, PRKD1, PRKG1, PRKG2, PRKN, PRLR, PROM1, PRORP, PROSER2, PROX1, PRTN3, PRUNE2, PSD3, PSG2, PSMA1, PSMA6, PSMB9, PSMC3, PSPH, PTBP3, PTCD3, PTCHD4, PTGFR, PTGIS, PTK2, PTK2B, PTPMT1, PTPN12, PTPN14, PTPRD, PTPRG, PTPRN2, PTPRQ, PTPRT, PTPRU, PTPRZ1, PXDNL, PXT1, PYGM, QKI, R3HDM1, RAB10, RAB11A, RAB19, RAB22A, RAB29, RAB2A, RAB33B, RAB3GAP2, RABEP1, RABGAP1L, RAD51B, RAD51C, RAD54B, RADIL, RAF1, RALGAPA2, RALGPS1, RALYL, RAP1GAP2, RAP1GDS1, RAPGEF1, RAPGEF2, RARB, RASAL2, RASGRF1, RAX2, RB1CC1, RBFOX1, RBFOX3, RBL1, RBM19, RBM44, RBM45, RBM4B, RBM6, RBMS3, RBPJ, RBPMS, RCAN2, RDH14, RDX, RELCH, RELN, RFX4, RGL1, RGMB, RGS2, RGS20, RGS6, RGS7, RHBDD1, RHBDL3, RHOH, RHOJ, RIMS1, RIMS2, RIN2, RIN3, RIPOR2, RIT2, RNF135, RNF144A, RNF168, RNF169, RNF207, RNF216, RNF220, RNF39, RNF44, RNF8, ROBO1, ROBO2, RORA, RORB, RP1, RPAP2, RPH3A, RPIA, RPRD1B, RPRD2, RPS6KA2, RPS6KA5, RRM1, RRP15, RTKN2, RTN1, RTN4, RUFY1, RUFY3, RUNX1T1, RXRA, RYBP, RYR2, S1PR1, SAMD12, SAMD9, SAMTOR, SASH1, SATB2, SCAI, SCHIP1, SCIN, SCMH1, SCML2, SCN2A, SCN4A, SCN7A, SCNN1G, SCUBE1, SDHAF3, SDK1, SEC14L1, SEC31B, SEL1L3, SEMA5A, SEMA6D, SENP6, SEPTIN14, SEPTIN7, SEPTIN9, SERGEF, SERP2, SERPINA12, SERPINB5, SERPINC1, SERPINE2, SERPINI1, SESN2, SETX, SFMBT1, SFMBT2, SFT2D2, SFXN5, SGCD, SGCG, SGCZ, SGF29, SGIP1, SGK1, SH2D3C, SH3GL1, SHISA9, SHROOM4, SIAH3, SIDT1, SIGLEC6, SIX2, SIX3, SIX6, SLC13A3, SLC14A1, SLC14A2, SLC15A2, SLC15A4, SLC16A10, SLC16A2, SLC19A2, SLC1A1, SLC1A2, SLC22A23, SLC22A3, SLC25A13, SLC25A21, SLC25A40, SLC25A48, SLC27A5, SLC29A3, SLC2A13, SLC30A8, SLC35D2, SLC35D4, SLC35F1, SLC35F3, SLC36A4, SLC37A2, SLC37A3, SLC38A1, SLC38A11, SLC4A10, SLC4A4, SLC4A7, SLC5A7, SLC71A1, SLC7A13, SLC8A1, SLC9A1, SLC9A3, SLC9A7, SLC9A9, SLC9C1, SLCO1A2, SLCO1B1, SLCO5A1, SLFN12L, SLIT2, SLIT3, SLX4IP, SMAD2, SMC1A, SMC6, SMCP, SMYD3, SNAP91, SNAPC1, SNCAIP, SND1, SNTG1, SNUPN, SNX14, SNX16, SNX24, SOCS5, SORBS2, SORCS1, SORL1, SORT1, SOX5, SP140, SPAG16, SPAG17, SPANXN4, SPATA16, SPG21, SPHKAP, SPIN4, SPIRE1, SPOCK1, SPOCK3, SPOPL, SPPL2A, SPPL3, SRBD1, SRGAP1, SRI, SRP68, SRP72, SRSF12, SSBP2, SSH2, ST18, ST8SIA1, STAM, STARD7, STAT1, STAT4, STEAP1B, STK3, STK31, STK32A, STMN2, STOML3, STRBP, STRN3, STX17, STX1A, STX8, SUCLG2, SULT4A1, SUPT20H, SUPT3H, SUSD6, SVEP1, SVIP, SYK, SYN2, SYNE2, SYNPO2, SYNRG, SYT6, SYT7, SYTL5, TACC2, TADA2A, TAFA2, TAFA5, TANC2, TARBP1, TBC1D16, TBC1D19, TBC1D24, TBC1D25, TBC1D4, TBC1D5, TBC1D8, TBL1X, TBX15, TBX20, TBX4, TCF12, TDRD1, TDRD6, TDRP, TEKT4, TENM1, TENM4, TENT4B, TENT5A, TES, TFDP1, TFEB, TFEC, TG, TGFA, TGFB2, THAP5, THAP6, THOC3, THOC5, THSD4, THSD7A, THSD7B, TIAM2, TINAG, TLDC2, TLE4, TLL1, TLN1, TM9SF2, TMCC1, TMCO2, TMED2, TMEM131, TMEM131L, TMEM132C, TMEM214, TMEM217, TMEM232, TMEM242, TMEM248, TMEM266, TMEM267, TMEM38A, TMPRSS11E, TMPRSS3, TNFRSF11B, TNFSF18, TNIK, TNKS, TNN, TNR, TNRC6B, TNS3, TOP1MT, TOR1A, TOX, TP53, TP53AIP1, TPD52L1, TPK1, TPR, TPRG1, TRABD2A, TRAPPC12, TRAPPC3L, TRAPPC9, TRDMT1, TRIM44, TRIO, TRMT1L, TRMT44, TRPC3, TRPC5, TRPM1, TRPV2, TSC22D1, TSC22D3, TSLIG1, TSLIG3B, TSPAN18, TSPAN5, TSPEAR, TTC28, TTC7A, TTC7B, TTC8, TTLL11, TTLL9, TTPA, TUT7, TXN2, TXNL4A, TYW1, TYW2, UBE2E2, UBE2O, UBR1, UGGT1, UGT1A6, UGT2B11, ULK1, ULK4, UNC13C, UNC5D, UNC93A, UQCC2, UQCC4, UQCRC1, URB2, USH2A, USP16, USP31, USP45, UST, UTP25, UTRN, UVRAG, VAV3, VAX1, VCAN, VCPIP1, VDAC1, VGLL2, VGLL4, VHL, VIPR1, VKORC1L1, VMAC, VOPP1, VPREB1, VPS13B, VPS13C, VPS36, VPS37A, VPS41, VPS45, VPS53, VSNL1, VTI1A, VWA3B, WASF2, WDFY4, WDPCP, WDR25, WDR26, WDR27, WDR33, WDR62, WDR70, WDR72, WDR91, WHRN, WIF1, WIZ, WLS, WSB2, WSCD2, WWC2, XPC, XRRA1, XXYLT1, XYLT1, YAE1, YWHAE, ZBTB20, ZBTB24, ZBTB38, ZBTB39, ZBTB42, ZBTB49, ZBTB6, ZCCHC4, ZCWPW2, ZEB2, ZFAT, ZFHX3, ZFPM2, ZFR, ZFTA, ZHX3, ZKSCAN2, ZMAT1, ZMIZ1, ZMYM1, ZMYND10, ZMYND11, ZNF18, ZNF20, ZNF207, ZNF26, ZNF274, ZNF3, ZNF320, ZNF326, ZNF33B, ZNF365, ZNF383, ZNF385D, ZNF407, ZNF41, ZNF454, ZNF461, ZNF480, ZNF485, ZNF521, ZNF562, ZNF570, ZNF609, ZNF646, ZNF655, ZNF660, ZNF677, ZNF681, ZNF682, ZNF70, ZNF705A, ZNF736, ZNF791, ZNF804A, ZNF841, ZNF880, ZNF91, ZNF98, ZNRF2, ZP4, ZPBP, ZPLD1, ZSCAN12, ZSCAN22, ZSCAN29, ZSWIM6, ZYG11B
